Paper: PMC8788085
Gene lists read by software from the paper's tables and supplementary files (Rummagene). Names were converted to human gene symbols, whatever the organism studied; row order is not kept.

Column: 12906_2021_3487_MOESM1_ESM.docx-1-Name
Caption: According to PPI network analysis, **1**  Additional file 1: Supplemental Table 1. Simple parameters of PPI network analysis. Supplemental Table 2. The top list of hub nodes in PPI network (Degree distribution≥12)
Genes (39): CCNB1, PPARG, EP300, TOP1, GSTP1, STAT3, ADAM17, CCNE1, EPHA2, ABL1, EPHB2, GSK3B, WEE1, AURKB, CHEK1, HSP90AA1, CDK4, F2, MMP13, APP, CCNA1, MMP9, EGFR, AKT1, CYP2B6, CYP3A4, E2F1, TOP2A, AURKA, NFE2L2, ABCG2, RPS6KB1, CDK3, CDK1, CDK2, CCNA2, CYP2C9, CXCR2, SERPINE1
